Gene lists read by software from the paper's tables and supplementary files (Rummagene). Names were converted to human gene symbols, whatever the organism studied; row order is not kept.

Genes (374): ABCA8, ABHD2, ABI3BP, ADGRA2, ADGRG6, ADH1B, ADRA2A, AEBP1, AGR2, AKAP12, AKR1C1, AKR1C2, ALOX15, ANAPC15, ANKRD44, ANO6, ANTXR1, ANXA2, APBB2, APLNR, APOC1, AQP1, AQP3, ARHGEF40, ARMCX1, ARPC5L, ARRDC2, ASPH, ATP1A1, ATP1B1, ATP6V1C2, ATP8A1, ATXN1, B4GALT4, BGN, BLTP1, BOC, BTN3A1, C11orf68, C1orf116, C2orf42, CA12, CADM1, CAPRIN2, CASKIN1, CCDC80, CCL19, CCL5, CCT5, CD248, CD27, CD4, CD47, CD48, CD52, CD9, CDH26, CDKN1B, CEACAM5, CEACAM6, CGNL1, CH25H, CHRDL1, CKAP2, CKMT1A, CKMT1B, CLDN7, CMTM4, COL14A1, COL1A1, COL1A2, COL6A2, CPA3, CPE, CPM, CRBN, CREB3L2, CRLF3, CSNK1A1, CTDSPL2, CTNNA1, CTSC, CTSF, CTSK, CTSO, CXCL12, CXCL14, CYBRD1, DCHS1, DCN, DDAH2, DDIT4, DEFB1, DERL3, DIPK2B, DPT, DPYSL2, DUOXA1, DYRK1B, EBPL, ECI1, EFEMP2, EIF6, EMP2, EPB41L2, EPS8L1, EXOC3, F11R, FAM117A, FAM13C, FAM89B, FAT4, FBLN1, FGFBP1, FGL2, FKBP5, FLRT2, FNBP1, FRMD4A, FUNDC2, FUT3, FXYD3, FXYD6, GAB1, GATM, GFRA1, GJB5, GLTP, GOLIM4, GPNMB, GPR155, GPRC5B, GPSM1, GSR, GSTM1, GSTP1, GUCY1A1, HCAR3, HEG1, HERC1, HIKESHI, HLA-DOA, HLA-DPA1, HLA-DPB1, HLA-DQA1, HLA-DQB1, HLA-DRB1, HLA-DRB4, HLF, HNRNPAB, HTATIP2, ID2, ID4, IGK, IGLL5, IL16, IL17RD, IMPA2, INAVA, INSIG1, ISLR, ITGA8, ITGAL, ITM2A, JAM2, JAM3, JCHAIN, JPT1, JUND, KCNE3, KCTD12, KIT, KITLG, KRT18, KRT19, KRT23, KRT6A, KRT6B, KRT6C, KRT8, LAT, LDOC1, LEPR, LETM1, LHFPL6, LIMCH1, LIX1L, LOC728743, LRRC1, LTBP1, LTBP2, LTBP4, LUM, LY6D, MAOA, MAP3K20, MAP4, MATN2, MAU2, MDM4, MEF2C, MFSD2A, MGP, MOXD1, MPEG1, MRC2, MRPL15, MT1E, MT1H, MT1HL1, MT2A, MUC1, MUC4, MUC5AC, MXRA5, MYH10, MYLIP, MYOC, MZB1, NCOR2, NEMF, NFIA, NFIB, NME7, NPAS2, NR2F1, NR3C1, NREP, OGN, OLFML3, OSR2, OXCT1, PALD1, PARVG, PBX1, PCED1A, PCGF5, PCOLCE, PDCD10, PDE5A, PDK4, PDLIM1, PDZRN3, PEDS1, PEDS1-UBE2V1, PER3, PGAM5, PI16, PIAS1, PKM, PLPP3, PNRC1, POSTN, POU2AF1, PPA2, PPM1F, PPTC7, PREPL, PRICKLE1, PRKACB, PROM2, PRRX1, PTGDS, PTPN3, PURA, RAB8B, RARRES2, RBMS3, RBPJ, RCC1, RDH10, RGN, RHOJ, RNF145, RNF216, RORA, RPL15, RUNX1T1, RUVBL1, S100A14, S100A2, S100P, S1PR3, SACK1A, SCARA5, SCNN1A, SEC63, SELENOP, SEPTIN6, SERINC2, SERPINB3, SERPINB4, SERPINB5, SFN, SFRP2, SFRP4, SGCE, SH2D3C, SH3BGRL, SLAMF7, SLC16A3, SLC22A17, SLC2A4RG, SLC40A1, SLC6A14, SLC6A8, SLC6A9, SLC8A1, SLIT2, SMAD9, SMARCB1, SNRPN, SNURF, SOD3, SPARC, SPINT1, SPIRE2, SPOCK2, SPTBN1, SSPN, ST6GAL1, STAG2, STK4, STXBP1, SYTL4, TACSTD2, TCEAL2, TCF12, TFB2M, TFCP2L1, TFDP1, TGFB3, THSD4, TIMP2, TIMP3, TMC8, TMEM165, TMPRSS4, TMX4, TP53INP2, TPBG, TPSAB1, TPSB2, TRAF4, TRAF5, TRAF7, TRIM16, TRIM29, TRIM7, TSPAN18, TSPAN33, TSPAN7, TTC28, TTLL12, TXN, TXNDC17, TXNDC5, UPK1B, VAMP2, VSIG2, VSTM4, WIPF1, XBP1, YME1L1, ZBTB43, ZBTB46, ZEB2, ZFP36L1, ZFTA, ZKSCAN3, ZNF22, ZNF423, ZNF775, ZRANB2
Column: RESP-27-730-s003.xlsx-Table_S2_DEG_Biopsy-Table_S2_ENDOBRONCHIAL_BIOPSIES
Caption: genes were identified in induced sputum. List of DEGs can be found in Tables **S2**  Table S2. Endobronchial biopsies. Table S3. Induced sputum  Click here for additional data file

Genes (460): AADAT, ABCC10, ABHD17C, ABI3BP, ACER3, ACIN1, ACOT13, ACSL3, ACTN4, ADAMTSL5, ADORA3, AFAP1L2, AGO2, AGR2, AHDC1, AK2, AKIRIN1, AKR1C2, AKR1C3, ANAPC13, ANKS1B, ANXA11, APBB3, APOL2, ARHGAP1, ARID4B, ARK2C, ATP6V1A, ATP6V1G1, ATXN3, AURKAIP1, B2M, B4GALT4, BACE2, BAZ1A, BBX, BCCIP, BCL11A, BFAR, BMAL1, BMP4, BRD3, BTC, C1GALT1C1, CA12, CALM2, CAMK1D, CAMKK2, CAPN12, CAPN6, CASP4, CASP7, CBX3, CBX6, CCNY, CCT8, CD151, CD163, CD55, CD99, CDC26, CDKN1A, CENPT, CERT1, CETN3, CFB, CGGBP1, CHD8, CHIC2, CHMP5, CIC, CIPC, CISD1, CLDN12, CLEC11A, CLEC3A, CLEC3B, CLEC4F, CNDP2, CNIH1, COL11A2, COL2A1, COLGALT2, COX7A2, COXFA4, CPD, CPNE1, CPXM2, CSAD, CTBP1, CTDSP1, CTSC, CUEDC1, CX3CR1, CXCL8, CXXC5, DDR2, DECR1, DENR, DFFA, DGCR8, DHX15, DLC1, DLGAP4, DMWD, DNAJA1, DNAJC12, DNAJC15, DNAJC30, DPT, DUSP22, DYRK2, EDARADD, EEF1E1, EEF1G, EFEMP2, EFS, EHBP1L1, EIF4G2, ELOC, EMC6, EMP3, ENTPD4, EP300, EPCAM, EPHB6, ERO1A, ETF1, FAAH2, FAM120A, FAM120AOS, FCAR, FCER1A, FGF9, FGFRL1, FICD, FKBP5, FOXE1, FOXJ2, FXYD6, GATAD2B, GBP1, GCNT1, GDI2, GFPT1, GK, GK5, GLI3, GLRX, GLT8D1, GMEB1, GNAI2, GNL3L, GPC6, GPS2, GPSM1, GPX8, GSPT1, GSTM2, GSTM5, GUCY1A1, H1-2, H2BC21, HACD3, HAPLN1, HCFC1R1, HDC, HES4, HLA-DQB2, HNRNPA2B1, HNRNPD, HNRNPR, HOXA5, HS3ST1, HSP90AA1, HSPA8, HSPB6, HSPD1, IDUA, IFI44, IL17RD, IPO11, IRAK3, IRF2BP2, ISLR, ITGB4, ITM2A, KANSL1, KEL, KIT, KLF12, KMT2A, KPNB1, LAMTOR2, LAMTOR5, LAP3, LDAF1, LDOC1, LFNG, LSM1, LSM5, LTBP3, LTBP4, LTC4S, LXN, LYSMD2, LZTR1, MAN2C1, MAP3K8, MAPK8IP3, MAPKBP1, MAT2B, MATR3, MCL1, MECOM, MEF2C, MFSD1, MICA, MKX, MMP7, MNT, MPC1, MPC2, MRPL13, MRPL32, MRPS10, MRPS21, MS4A2, MSL3, MTA1, MTDH, MUC1, MYCBP2, MYO1C, MYO9A, NAV2, NBL1, NBPF20, NCOR2, NDUFAB1, NDUFB10, NECTIN3, NECTIN4, NFIC, NFIX, NIBAN1, NKX2-1, NKX3-2, NME3, NOL11, NOL9, NOMO2, NOP10, NPAT, NPTN, NPTX2, NR2F1, NRIP3, NT5C2, NUAK1, NUCKS1, NUDT5, NUDT7, NUP88, OAF, OBSCN, OPA3, OSBPL1A, OSTC, PA2G4, PABPC4, PALM, PAPSS2, PAQR4, PARP1, PARP9, PCGF2, PCM1, PCMT1, PDCD4, PDPR, PEG3, PER3, PFDN5, PHACTR2, PHF11, PHKA2, PIAS1, PIP5K1C, PKD1, PLAGL1, PLEKHA1, PLEKHB2, PLS1, PLXNA1, PLXNA3, PNPO, POLB, POMP, PON2, PPM1B, PPP1CB, PPP2CA, PRICKLE1, PRKAA1, PRKCE, PSMA3, PSMA4, PSMA5, PSMA6, PSMC5, PSMD6, PSME4, PTGR3, PTS, PUM1, RAB5B, RABGAP1, RAD21, RAI1, RASAL2, RASSF6, RBFOX2, RBM39, RBM47, RBX1, RCN1, RDH10, RDH13, RDH14, RGMA, RGS11, RGS4, RHOA, RHOQ, RHOU, RNF114, RNF115, RNF145, RNF149, RO60, RPA3, RPL36AL, RPS17, RPS3A, RRBP1, RSPRY1, RYBP, SAA1, SAFB2, SALL2, SAR1B, SARAF, SAT1, SCAF11, SDCBP, SDK2, SEC23B, SEC61B, SETBP1, SFRP4, SGK1, SGPP2, SGSH, SGSM2, SH3KBP1, SINHCAF, SIX1, SLC16A5, SLC1A3, SLC22A17, SLC30A9, SLC35A5, SLC43A2, SLIT2, SMARCC2, SMN1, SMPDL3A, SNRNP70, SNRPD3, SNTB2, SOD3, SORBS3, SPIN1, SPOCK1, SPOP, SRP14, SRP54, SRP9, SRPK1, SRSF4, SSB, SSH1, ST13, STIM2, STUB1, SVIL, SYNJ2BP, TCEAL2, TCF20, TCF4, TDG, TENT4B, TESK1, TGFB3, TIMM23, TLR5, TM7SF3, TM9SF3, TMED5, TMEM109, TMEM119, TMEM183A, TMEM184A, TMEM50B, TNFAIP3, TNFSF10, TOP3A, TPSAB1, TPSB2, TRIP6, TRO, TSPYL2, TTC14, TTC17, TTLL3, UBAP2L, UBE2E1, UBE2O, UBN2, UCKL1, UGP2, UPF2, USO1, VMP1, WDFY1, WDR59, WDR6, WNK4, WNT10A, WNT7B, WRNIP1, XBP1, XPC, YTHDF2, YWHAB, YY1, ZBTB20, ZBTB43, ZDHHC14, ZNF148, ZNF234, ZNF275, ZNF395, ZNF462, ZNF503, ZNF562, ZNF573, ZNF641, ZNF786
Column: RESP-27-730-s003.xlsx-Table_S2_DEG_Biopsy-Unnamed_3
Caption: genes were identified in induced sputum. List of DEGs can be found in Tables **S2**  Table S2. Endobronchial biopsies. Table S3. Induced sputum  Click here for additional data file

Genes (20): ADRA2A, APLNR, CD48, CH25H, CRISPLD2, CXCL12, FGL2, FKBP5, FOXO1, ITM2A, JADE1, LUM, MAOA, MPEG1, NCOR2, OGN, PRKACG, PRRX1, SEPTIN6, YME1L1
Column: RESP-27-730-s003.xlsx-Table_S2_DEG_Biopsy-Unnamed_8
Caption: genes were identified in induced sputum. List of DEGs can be found in Tables **S2**  Table S2. Endobronchial biopsies. Table S3. Induced sputum  Click here for additional data file

Genes (65): AGO2, ARID4B, BANP, BTBD3, BTC, CALM2, CBX3, CCNY, CD207, CDC26, CDK18, CETN3, CHD8, CHMP5, CLEC4F, COXFA4, CXXC5, DFFA, DYRK2, FAM3A, FLT3LG, FOXRED1, GPX8, HLA-DQB2, KEL, KLF12, LTC4S, LXN, MECOM, MEF2C, MNT, MSL3, NECTIN3, NOL9, NPAT, P3H1, PLEKHA1, PLEKHM1, PPP2R2A, PRICKLE1, RAB5B, RAD21, RBM39, RHOA, RO60, RSPRY1, SDK2, SIX1, SPOP, SRP9, STAU1, SYNJ2BP, TLR5, TTC14, TTC17, UBE2O, UGP2, UNKL, WNT10A, YY1, ZDHHC14, ZNF148, ZNF503, ZNF526, ZNF641
Column: RESP-27-730-s003.xlsx-Table_S2_DEG_Biopsy-Unnamed_11
Caption: genes were identified in induced sputum. List of DEGs can be found in Tables **S2**  Table S2. Endobronchial biopsies. Table S3. Induced sputum  Click here for additional data file

Genes (1544): A2M, AAK1, AAMDC, AASDHPPT, ABCB11, ABCC10, ABCC3, ABCC5, ABCE1, ABCG1, ABHD10, ABHD12B, ABHD15, ABHD17C, ABO, ACAA2, ACAD9, ACADM, ACADS, ACAT1, ACE2, ACKR5, ACLY, ACO1, ACOT7, ACSF2, ACVRL1, ACYP2, ADA2, ADAD2, ADAM8, ADAMTS19, ADAMTS5, ADAP2, ADCK2, ADCY7, ADCYAP1R1, ADGRG1, ADGRG4, ADGRG5, ADH1A, ADH1B, ADI1, ADM, ADORA3, ADPRH, ADRA2C, ADRB3, ADTRP, AGO1, AGPAT3, AHCY, AIG1, AIMP1, AKAP11, AKAP8L, AKR1A1, AKT3, ALAD, ALDH1A1, ALDH1A3, ALDH2, ALDH3A2, ALDH3B2, ALDH9A1, ALG3, ALG8, ALG9, ALKBH3, ALKBH6, ALOX5, ALX1, AMIGO2, AMN, AMOTL1, AMOTL2, AMPD1, ANAPC15, ANAPC7, ANGEL1, ANGPTL4, ANKIB1, ANKMY2, ANKRD16, ANKRD33, ANO5, ANO6, ANOS1, AP1B1, AP3M1, APCDD1, APCS, APEX1, API5, APIP, APLP2, APMAP, APOA1, APOC1, APOC2, APOE, APTX, AREG, ARG2, ARHGAP17, ARHGAP26, ARHGDIB, ARHGEF18, ARHGEF28, ARHGEF3, ARID1A, ARL2, ARMC1, ARMC10, ARMCX5, ARPIN, ARV1, ASB1, ASB13, ASB2, ASB8, ATF6B, ATIC, ATL3, ATP1B1, ATP2A3, ATP2C2, ATP5F1A, ATP5IF1, ATP5MC2, ATP5MJ, ATP5PB, ATP5PF, ATP5PO, ATP6AP2, ATP6V0D2, ATP6V0E2, ATPAF1, ATRAID, ATRN, ATXN10, AVPI1, AXL, B3GALNT2, B3GAT1, B3GNT5, B3GNT7, B3GNT8, B4GALT7, BACE1, BAG4, BBLN, BBS2, BCAP29, BCAR3, BCL2L15, BCL7A, BCS1L, BET1, BEX4, BHLHE41, BICD1, BIRC3, BLCAP, BLMH, BLNK, BLTP2, BLTP3A, BLVRA, BLVRB, BMERB1, BMP6, BMPER, BMPR2, BPNT2, BRCC3, BSG, BST2, BTBD1, BTG1, BTK, BZW2, C11orf96, C11orf97, C15orf62, C1QA, C1QB, C1orf162, C1orf167, C1orf216, C2, C2CD4B, C5orf22, C8B, C9orf72, CAB39, CABLES1, CABP2, CACNA2D2, CACNG3, CAD, CALCOCO1, CAMK1, CAMK2G, CAMKK1, CAMP, CAMSAP2, CANX, CAPG, CAPN3, CAPNS1, CAPRIN1, CARD19, CATSPERB, CBLN4, CBX5, CCDC13, CCDC134, CCDC171, CCDC50, CCDC71, CCDC85A, CCDC87, CCDC88C, CCDC91, CCL3, CCL4, CCN2, CCNA1, CCNYL1, CCR3, CCR7, CCT2, CCT8, CD207, CD24, CD302, CD33, CD36, CD4, CD52, CD69, CD81, CDC14B, CDC50A, CDCA7L, CDH23, CDK10, CDK5RAP1, CEACAM1, CEBPA, CEBPB, CEBPD, CEBPE, CEBPZOS, CEP192, CEP20, CEP290, CEP41, CES1, CES5A, CETN3, CFAP100, CFAP107, CFAP126, CHD1L, CHD9, CHGB, CHID1, CHP2, CHRM1, CHRNA6, CHST12, CHST15, CIAO2A, CIBAR1, CIITA, CISD2, CITED2, CKS1B, CLC, CLCC1, CLDN2, CLIP4, CMPK1, CMTM7, CMTR2, CNDP2, CNGA4, CNPY2, CNR2, COA3, COG1, COG6, COL4A4, COLEC12, COLGALT1, COMMD7, COMMD9, COMT, COPS8, COPS9, COQ2, COQ8A, CORO1C, COX14, CPA3, CPA4, CPE, CPED1, CPLX2, CPNE2, CPSF4, CPVL, CRABP2, CREB3L2, CREBL2, CRTAP, CRTC3, CRYBG3, CRYGN, CRYZ, CS, CSF1R, CSRNP2, CSRP1, CST3, CST7, CSTA, CSTF2, CSTF3, CTLA4, CTNND1, CTR9, CTSA, CTSC, CTSD, CTSH, CTSO, CTSW, CUEDC1, CUEDC2, CUL4A, CUTA, CXADR, CXCL8, CXCR4, CXXC5, CXorf38, CYB5R1, CYBB, CYCS, CYP27A1, CYP2E1, CYP4V2, CYTIP, CZIB, DAB2, DAPK1, DBNDD2, DCAF13, DCAKD, DCC, DCHS1, DCN, DCSTAMP, DCTD, DCTPP1, DCUN1D5, DDAH1, DDHD1, DDIAS, DDIT4, DDX1, DDX19A, DDX19B, DDX3Y, DECR1, DEFB123, DEFB124, DEFB127, DEMA1, DENND2B, DENND4C, DES, DGLUCY, DHFR, DHH, DHRS1, DHRS3, DHRS4, DHX29, DHX34, DIMT1, DIPK1A, DKK2, DLD, DLEC1, DMTN, DNAAF1, DNAAF4, DNAAF9, DNAH7, DNAJA3, DNAJC10, DNAJC2, DNAJC5B, DNASE2, DNASE2B, DNM1, DOCK10, DOK2, DOK4, DPP6, DPYSL2, DPYSL5, DROSHA, DTX4, DUSP1, DUSP4, DYNLL1, DYRK4, E2F1, ECHDC1, ECHDC2, ECHS1, EDAR, EDEM2, EEF1G, EFNA1, EFR3B, EHD4, EIF2AK1, EIF2S3, EIF3B, EIF3E, EIF3F, EIF3H, EIF3K, EIF5B, ELAC2, ELF1, ELOB, ELP1, ELSPBP1, EML4, EMP2, ENO2, ENPP2, ENPP7, ENTPD6, EOGT, EPAS1, EPB41L1, EPB41L4A, EPB41L4B, EPCIP, EPHX1, EPO, EPRS1, ERH, ERLIN2, ERMAP, ERMP1, ERN1, ERP29, ERV3-1, ESRP2, ESYT1, ETAA1, ETFB, ETHE1, ETS1, ETS2, EVI5, EVPL, EXOC3L4, EXOSC1, EXT2, EYS, F7, F8A1, FAABTP, FABP4, FADS3, FAH, FAHD2A, FAM111A, FAM120C, FAM135A, FAM3B, FAM9A, FANK1, FARP1, FARSB, FBP1, FBXL16, FBXL17, FBXL22, FBXL4, FBXO15, FBXO21, FBXO7, FBXW10, FCER2, FCGRT, FECH, FERRY3, FEV, FFAR1, FFAR4, FGD5, FGF3, FGF9, FH, FIG4, FIP1L1, FKBP2, FKBP3, FKBP9, FMNL2, FN1, FPGT, FRMD4A, FTO, FUCA1, FXN, FXYD4, FXYD5, FXYD6, FZD3, FZR1, G3BP2, G6PC3, GAA, GABRB2, GAL3ST1, GALNT5, GALNT8, GALT, GANAB, GAR1, GARIN4, GART, GATAD1, GATB, GATC, GCHFR, GCNT2, GCNT4, GCSAML, GDE1, GDF5, GFOD2, GGA2, GGCT, GGPS1, GGT5, GGTA1, GID4, GIMAP1, GIMAP2, GIPC1, GJB3, GK, GLB1, GLCE, GLIPR1, GLIPR2, GLO1, GLOD4, GLRX, GLRX2, GLUD1, GM2A, GMPS, GNA13, GNAS, GNGT2, GOLGA3, GOLIM4, GOSR2, GOT2, GP1BB, GPATCH4, GPBP1, GPHRA, GPN2, GPN3, GPNMB, GPR173, GPR22, GPR42, GPRIN3, GPSM2, GPX1, GRHPR, GRIN2B, GRIN2D, GRN, GSAP, GSS, GSTK1, GSTO2, GTF3C4, GTF3C6, GUSB, H2AC18, H2AC6, H2BC12, H2BC21, H3-3B, H3C12, HADH, HADHA, HADHB, HAS2, HBD, HBG2, HBZ, HCRTR1, HDC, HDDC2, HDDC3, HECTD3, HES2, HEXA, HEXB, HIBADH, HINT2, HK1, HLA-DMA, HLA-DMB, HLA-DOA, HLA-DPA1, HLTF, HMGCLL1, HMGN3, HMOX1, HNMT, HOXA4, HOXB6, HOXD10, HOXD9, HP, HPGDS, HPR, HPS3, HPSE2, HSD17B10, HSD17B6, HSPA4, HSPA6, HSPA9, HSPB2, HTR1B, HTR4, HVCN1, HYAL2, IARS1, IARS2, IDE, IDH1, IDO1, IDUA, IER3, IFFO1, IFITM10, IFNA4, IGFBP5, IGFN1, IGH, IGK, IL16, IL17A, IL17C, IL17F, IL18R1, IL1R2, IL1RAP, IL1RN, IL21, IL22RA1, IL25, IL33R, IL38, IL3RA, IL5RA, IMP4, INAVA, ING1, INPP5A, INSYN1, INTS7, IPO4, IPO8, IQCF6, IQSEC2, IRAK2, IRGM, ISLR2, ISYNA1, ITFG1, ITGAE, ITGAL, ITGB3BP, ITGB5, ITGBL1, ITIH3, ITIH5, IVD, IZUMO1, JADE2, JHY, JPH1, JPT1, KCNA2, KCNA3, KCNAB1, KCNE4, KCNG4, KCNH5, KCNIP1, KCNJ16, KCNJ8, KCNK10, KCNK3, KCNK5, KCNMA1, KCNS2, KCTD12, KDELR1, KDM1A, KHDC1, KIAA0513, KIAA2013, KIF12, KIF22, KIR2DS3, KIR3DL3, KIT, KLF1, KLF2, KLF9, KLHDC8B, KLHL12, KLHL29, KLHL40, KLHL42, KLHL9, KLK4, KLK7, KRR1, KRT12, KRT33A, KRT6B, KRTAP19-3, KSR2, LAMA1, LAMTOR1, LAMTOR2, LAS1L, LCE1B, LCN15, LDHB, LEFTY1, LEMD1, LEPROTL1, LGALS13, LGALS3BP, LGALS9, LHPP, LIMA1, LIMK1, LINGO1, LIPA, LMAN1, LNPEP, LOXL3, LPXN, LRMDA, LRP1, LRPAP1, LRRC58, LRRC69, LRRC8C, LSAMP, LSM1, LSM3, LSM4, LSMEM2, LTA4H, LTBP1, LTC4S, LY6D, LY86, LYPD3, LYPLAL1, LYVE1, LYZ, LYZL4, LYZL6, LZTS1, MACC1, MAF, MAFF, MAGEA3, MAGI3, MAN2A1, MAN2B1, MAN2B2, MANBA, MAOA, MAP3K9, MAP4, MAPKAP1, MAPRE2, MARCO, MARVELD1, MAT2A, MATR3, MBD3L1, MBLAC2, MBNL3, MCCC1, MCF2, MCFD2, MDFIC, MDH1, MDP1, MET, METTL5, MFF, MFSD6L, MGAT4A, MGAT5, MGST2, MGST3, MIA2, MIF4GD, MINDY3, MINK1, MLEC, MLPH, MMAA, MMD, MME, MOB1B, MOCS2, MOG, MON1B, MOSPD2, MOSPD3, MPND, MPPED1, MPV17, MPZL2, MRPL17, MRPL19, MRPL24, MRPL3, MRPL4, MRPL40, MRPL46, MRPS15, MRPS18B, MRPS27, MRPS34, MRPS35, MS4A6E, MSANTD4, MSC, MSH2, MSR1, MSRB2, MTCH2, MTHFD1, MTIF3, MTMR1, MTRF1, MTSS2, MUC2, MXD1, MYADML2, MYLK2, MYO6, MYPOP, MYT1, NAA40, NACC2, NADK2, NAE1, NAGA, NANOS1, NAPEPLD, NARS1, NARS2, NATD1, NAV2, NAXE, NBDY, NCALD, NCAM1, NCBP2, NCEH1, NCF1, NCKAP1L, NCSTN, NDRG1, NDUFA11, NDUFA12, NDUFA13, NDUFA8, NDUFA9, NDUFAB1, NDUFAF2, NDUFB1, NDUFB10, NDUFB5, NDUFB7, NDUFB8, NDUFC2, NDUFS2, NDUFS3, NDUFS4, NDUFS6, NDUFS7, NDUFV3, NECAB2, NECAP1, NEDD8, NEFL, NELFB, NEUROG2, NFIL3, NFKB2, NFKBIA, NFKBID, NFU1, NHLRC3, NHSL1, NINJ1, NIPSNAP1, NME6, NMNAT1, NMRAL1, NMUR1, NOL4, NOMO2, NOPCHAP1, NPBWR2, NPM3, NRIP1, NSD1, NT5DC1, NTAQ1, NTN4, NTNG2, NTSR1, NUCLEOLIN, NUDC, NUDCD3, NUDT19, NUP133, NUP210, NUP210L, NUP37, NUPR1, NXF3, NXNL1, NXPH1, NXPH2, OBP2B, OLAH, OLIG1, OLIG2, OR2F2, OR5P2, OR7C1, ORAI3, OSBPL11, OSBPL1A, OSGEP, OSR2, OXA1L, OXR1, PA2G4, PAAF1, PACS2, PADI4, PAK1IP1, PAQR5, PAQR8, PARD3B, PARK7, PARP1, PAX2, PBX3, PCBP4, PCDHA10, PCDHA6, PCED1A, PCED1B, PCK1, PCK2, PCLO, PCMT1, PDCD1LG2, PDCL, PDSS2, PEBP1, PECAM1, PELI1, PELI3, PER1, PEX10, PEX19, PEX26, PFAS, PGAM2, PHB2, PHC2, PHKB, PHYH, PHYHIP, PI16, PIAS2, PIERCE1, PIGK, PIK3C2A, PILRA, PIM1, PKD2L1, PLA2G15, PLAAT3, PLBD1, PLD1, PLD3, PLD4, PLEKHH1, PLK3, PLOD3, PLXDC2, PLXND1, PMAIP1, PNKD, PNPLA3, PNPO, PNRC1, POC5, PODN, POLR2K, POLR2L, POLR2M, POU4F3, PPARG, PPARGC1B, PPCDC, PPCS, PPDPF, PPIB, PPIC, PPIH, PPIL3, PPM1K, PPP1CC, PPP1R12B, PPP1R35, PPP1R9B, PPP2R3B, PPT1, PPY, PRAM1, PRDM1, PRDX1, PRDX4, PREX2, PRICKLE4, PRKACB, PRKCG, PRKCZ, PRKD1, PROP1, PROS1, PROSER2, PRPF31, PRR30, PRR35, PRR7, PRRC1, PRRC2B, PRSS21, PRSS33, PRSS54, PSAP, PSG5, PSG9, PSMC2, PSMD2, PSMF1, PSPH, PTCD1, PTGDR, PTGR2, PTK2, PTMS, PTPN18, PTPRM, PTPRN2, PTTG2, PUS3, PYCARD, QPCTL, QRFPR, QSER1, RAB3D, RAB42, RABGGTA, RABL2A, RAD1, RAD17, RALBP1, RAMP1, RAP2A, RASD1, RASD2, RASSF4, RBM39, RBMS2, RBMX2, RBPMS, RECQL5, REEP4, REEP5, RELB, RETREG3, REX1BD, RFLNB, RFTN2, RFX7, RGS11, RGS12, RGS16, RGS7BP, RHCE, RHOBTB1, RHOH, RHOU, RIBC2, RILPL2, RIOX1, RIOX2, RIPK2, RMDN1, RMDN3, RNASEH2A, RNF114, RNF135, RNF144A, RNF170, RNF175, RNF187, RNF20, RNF8, RNH1, RNPEP, ROGDI, ROPN1L, RPA1, RPAP1, RPAP3, RPE, RPL12, RPL15, RPL27A, RPL3, RPRD2, RPS10, RPS27L, RPS7, RRM2B, RSPH10B, RSPH6A, RSU1, RTCB, RTN1, RTN4RL1, RTP3, RWDD2B, RYR1, S100A4, S100P, S100PBP, SAA2, SACK1E, SACM1L, SAMHD1, SAMM50, SAMSN1, SAPCD2, SCARA5, SCARB1, SCARB2, SCCPDH, SCD, SCNN1B, SCP2, SCPEP1, SCTR, SDAD1, SDK2, SDR16C5, SEC31A, SELENOW, SEMA4D, SERBP1, SERPINA1, SERPINB2, SERPINB6, SERPINB9, SERPINE1, SERPING1, SETD7, SGCA, SH2B3, SH2D1B, SH3BGRL, SH3BGRL3, SH3YL1, SHARPIN, SHC3, SHISAL2A, SHTN1, SIDT2, SIGLEC1, SIGLEC7, SIGMAR1, SIK2, SIL1, SIPA1L1, SIRAL1, SIX3, SKP2, SLC12A2, SLC16A3, SLC17A2, SLC18B1, SLC1A6, SLC22A7, SLC22A8, SLC25A11, SLC25A19, SLC25A27, SLC25A30, SLC25A41, SLC25A45, SLC25A47, SLC27A1, SLC29A3, SLC2A9, SLC31A1, SLC35A4, SLC35B4, SLC35F6, SLC38A1, SLC38A2, SLC38A6, SLC46A2, SLC46A3, SLC47A1, SLC52A1, SLC6A8, SLC7A10, SLC7A11, SLC7A3, SLC7A7, SLC9A1, SLCO2B1, SLCO4A1, SLF2, SLFN11, SLITRK1, SLURP1, SMAD3, SMAD6, SMARCD3, SMCO4, SMIM15, SMIM30, SMOX, SMPX, SMYD2, SMYD4, SNRPD1, SNRPN, SNTB1, SNX19, SNX2, SNX24, SOAT1, SORBS3, SORT1, SOX10, SOX17, SP7, SPARC, SPATA31C2, SPATA32, SPEF1, SPG11, SPIN1, SPIN2B, SPIRE2, SPR, SPRED1, SPRN, SPTAN1, SRGAP3, SRGN, SRP14, SRP9, SSBP1, SSBP2, SSU72, SSX2, ST6GALNAC2, ST7, STARD7, STK26, STK39, STOX2, STT3B, STX12, STX18, STX7, STX8, STXBP5, SUCLG1, SUCLG2, SULF2, SULT1A1, SULT1A2, SUMF1, SUMF2, SUPT7L, SURF1, SVIP, SVOP, SYK, SYNJ2BP, TAAR8, TACO1, TAFA4, TAGLN, TAMALIN, TANGO2, TAOK3, TARBP1, TAS2R14, TASOR, TBC1D2B, TBC1D31, TBC1D4, TBCK, TBX15, TCAF2, TCEA3, TCEAL4, TCEAL8, TCF7L2, TCTN1, TCTN3, TDRD10, TEAD3, TEAD4, TECR, TEKT1, TENM2, TEP1, TERT, TFR2, TFRC, TGFBI, TGOLN2, THADA, THUMPD2, TIMP2, TIPE2, TK2, TKT, TKTL1, TLR2, TLR7, TMEM106C, TMEM116, TMEM128, TMEM129, TMEM138, TMEM144, TMEM14A, TMEM14C, TMEM161A, TMEM203, TMEM223, TMEM230, TMEM61, TMEM74B, TMEM86A, TMEM8B, TMEM94, TMSB4X, TMT1A, TNFAIP3, TNFSF12, TNFSF13, TNFSF18, TNNI2, TOGARAM2, TOMM20, TOMM7, TOMM70, TOP1MT, TP53, TP53BP2, TP53TG5, TPRG1, TPST1, TRAPPC12, TREM2, TRERF1, TRIB1, TRIM14, TRIM44, TRIM8, TRMT10C, TRMT5, TRPC6, TRPV3, TRPV6, TSACC, TSC22D3, TSEN15, TSLIG3A, TSNAX, TSPAN15, TSPAN18, TSPAN4, TSPO, TSSK1B, TSTD2, TTC13, TTC14, TTC23L, TTC3, TTL, TTLL11, TUBA4A, TUBA4B, TUBB, TUBGCP6, TUFM, TULP4, TYW3, UBALD2, UBE2G2, UBE2O, UBE3A, UBE4A, UBL4B, UBL7, UBXN11, UCK1, UFL1, UGGT1, UGT2B28, ULK3, UMPS, UNG, UPB1, UQCC2, UROD, USP33, UTP14A, UTP20, UTRN, VAMP4, VAMP8, VARS1, VASH1, VAT1, VMO1, VPS36, VPS41, VPS45, VSIG4, VTI1B, VWA5B2, VWA8, WDR3, WDR4, WDR55, WDR70, WDR77, WDR87, WT1, WTAP, XPO4, YARS1, YLPM1, YPEL3, YPEL5, YWHAB, ZBTB4, ZC3H12A, ZCCHC24, ZFAND1, ZFHX3, ZFYVE26, ZHX1, ZMAT3, ZMYM4, ZMYND11, ZMYND8, ZNF106, ZNF185, ZNF213, ZNF225, ZNF23, ZNF260, ZNF32, ZNF320, ZNF354A, ZNF362, ZNF382, ZNF443, ZNF503, ZNF569, ZNF573, ZNF782, ZNF823, ZNHIT6, ZSCAN2, ZW10, ZYG11B
Column: RESP-27-730-s003.xlsx-Table_S3_DEG_sputum-Unnamed_17
Caption: genes were identified in induced sputum. List of DEGs can be found in Tables **S2**  Table S2. Endobronchial biopsies. Table S3. Induced sputum  Click here for additional data file

Paper: PMC9540453
